Gene lists read by software from the paper's tables and supplementary files (Rummagene). Names were converted to human gene symbols, whatever the organism studied; row order is not kept.

Genes (13): TET1, TET2, CAT, GPX1, NOX4, SOD1, DNMT3A, TET3, HSPA1A, NOX1, GAPDH, DNMT1, MBD4
Column: main.nxml-Table_1-Gene

Paper: PMC11980003
